Gene lists read by software from the paper's tables and supplementary files (Rummagene). Names were converted to human gene symbols, whatever the organism studied; row order is not kept.

Genes (16): ANXA1 VTN MAPT RAP1B PRKCB CD27 TH NCF1 VASP CFTR NEK3 REL STMN2 RAF1 GYS2 H2BC3
Column: 41537_2017_32_MOESM1_ESM.docx-3-Abbreviation; 41537_2017_32_MOESM1_ESM.docx-3-Unnamed_3
Caption: with +/−1.15 fold-change difference in kinase activity between schizophrenia and control subjects (Supplementary Tables **S1**)  Supplemental Material

Genes (12): TRIM41 EGF PTEN HRAS NRL SRC TP53 APP PLN NR3C1 GFI1 MAP2
Column: 41537_2017_32_MOESM1_ESM.docx-6-Schizophrenia_Kinase_network_regulation_1
Caption: with +/−1.15 fold-change difference in kinase activity between schizophrenia and control subjects (Supplementary Tables **S1**)  Supplemental Material

Paper: PMC5595970
